Source: Rummagene, which extracts columns of genes from supplementary tables. Genes are given as human symbols even where the study used another organism, and not in the table's order.

Genes (7): DDIT3 ERN1 GAPDH HSPA5 MYC RCN1 VEGFA
Column: 41420_2021_696_MOESM1_ESM.docx-2-Gene
Caption: concentration (IC50) of sorafenib in the resistant cell lines using the MTT test (Fig. **S1A**)  Supplemental Material

Paper: PMC8523720
